Paper: PMC8353903
Gene lists read by software from the paper's tables and supplementary files (Rummagene). Names were converted to human gene symbols, whatever the organism studied; row order is not kept.

Column: CAS-112-3083-s003.docx-6-Gene
Caption: were both higher in tumor tissues than in adjacent nontumor tissues (Figures 1A‐D and **S1**)  Table S1‐S7  Click here for additional data file
Genes (5): ACLY, FASN, PRMT5, SCD, SREBF1
